Source: Rummagene, which extracts columns of genes from supplementary tables. Genes are given as human symbols even where the study used another organism, and not in the table's order.

Genes (5): CHRM3 NPC1L1 CCKAR CHRM2 MUC1
Column: 12944_2022_1718_MOESM6_ESM.xlsx-Figure_5-Figure_5B
Caption: Supplementary Material 6

Paper: PMC9609467
